Paper: PMC4535864
Source: Rummagene, which extracts columns of genes from supplementary tables. Genes are given as human symbols even where the study used another organism, and not in the table's order.

Column: mmc2.docx-6-HGNC_Gene_Symbol
Caption: Supplementary material 2Supplementary Tables
Genes (23): CCN4, CDC27, COX18, CPN2, DNAH11, IFNA10, IFNL3, KMT2C, KRTAP13-2, LAIR2, LCN10, NACA2, NCOR1, OAS2, PDE4DIP, PTCHD3, RETNLB, SLC22A24, SRA1, TPTE, USP29, ZNF117, ZP1

Column: mmc2.docx-9-Gene
Caption: Supplementary material 2Supplementary Tables
Genes (65): A2M, ABHD3, ACAN, AGRN, ANGPT2, ATAD5, BTN1A1, CCDC86, CILP, CTDP1, CXCL16, CYP4F8, DLEC1, DNAH6, DOCK8, DPH2, DSP, ENPP1, EPCAM, EXOC4, FANCD2, FEM1C, FLG, GPR137B, GTF2IRD1, GZMK, HELZ2, HPS3, IGF1R, IL6R, ILF3, ISG20, KCNH8, KIF18A, KIF1B, KTN1, LAIR2, LAMC1, MARCO, MGMT, MICU3, MINPP1, MMP2, MUC6, MYO15A, NBEAL1, NCAPH2, NIF3L1, NPHS1, OAS3, OXGR1, PAK5, PCM1, PIEZO1, POLRMT, PPP1R3A, PRLH, PTPN6, RPH3A, SELENOW, SV2C, TCF20, ZNF141, ZNF469, ZP1
